Source: Rummagene, which extracts columns of genes from supplementary tables. Genes are given as human symbols even where the study used another organism, and not in the table's order.

Genes (12): BRAF, CD44, GAPDH, HMGCL, JUN, LARP4, LATS1, MMP9, SNW1, STAT1, STAT3, TP53
Column: v1.xml-Table_1-Node_Name; v1.xml-Table_4-WGNCS

Genes (15): CDK1, EBNA1BP2, EGFR, EIF2S1, GNAI2, GNAI3, MAPK13, MAPK14, NAT10, PIK3CA, PIK3CD, RAC2, UTP18, WDR46, WDR75
Column: v1.xml-Table_3-Name

Genes (14): EGFR, FOS, HSP90AB1, HSPA8, KLF5, LPIN1, MED10, NRG1, PIK3CA, PIK3CD, RAC2, SOD2, TRIB3, WDR46
Column: v1.xml-Table_4-Unnamed_3

Paper: PMC13513401
